Paper: PMC9373011 (part 2 of 3)
Source: Rummagene, which extracts columns of genes from supplementary tables. Genes are given as human symbols even where the study used another organism, and not in the table's order.

Column: DataSheet_7.xlsx-22-Unnamed_1
Caption: Click here for additional data file
Genes (15): ITGB3 LGR6 NRG1 NRP2 PDGFA PLXNA3 SEMA3C SEMA4A SEMA4B SEMA4D SEMA4F SEMA5B SEMA6C SEMA7A SLIT3

Column: DataSheet_7.xlsx-23-Unnamed_1
Caption: Click here for additional data file
Genes (34): ACTN4 APP CCL19 CD14 CD27 CD86 EDA EDN1 IL12B IL18R1 IL1B ILK IRAK1 LAPTM5 LGALS9 NFAT5 NLRP12 NOD1 NOD2 PDCD4 PHB1 PHB2 PTP4A3 RC3H2 RPS3 SASH1 SPHK1 TLR2 TLR4 TLR7 TLR9 TNF TNFSF14 TREM2

Column: DataSheet_7.xlsx-24-Unnamed_1
Caption: Click here for additional data file
Genes (50): ACTN4 ATP1A1 ATP6V0D1 ATP6V0E1 ATP6V1B2 ATP6V1E1 ATP6V1F ATP6V1G1 CHP1 CLCN3 CLCN5 COX17 COX4I1 COX5A COX5B COX6A1 COX6B1 COX7A1 COX7A2L COX7B COXFA4 CTNS CYB5A CYC1 DNAJC30 HVCN1 MT-CO2 NHERF1 PHB2 PPIF RNASEK SLC15A3 SLC25A3 SLC25A4 SLC25A5 SLC2A9 SLC30A5 SLC36A1 SLC67A1 SLC9A7 SLC9A9 SLC9B2 SPHK2 TCIRG1 TMSB4X UCP2 UQCRC1 UQCRFS1 UQCRH VPS9D1

Column: DataSheet_7.xlsx-25-Unnamed_1
Caption: Click here for additional data file
Genes (74): ALDOA ALDOC AOAH APP ARL2 ARNT DDIT4 DERA ENO1 ENO3 ENTPD5 FBP1 FOXK1 FOXK2 FUT7 FUT8 GALE GALK1 GALM GAPDH GK GK5 GLB1 GLYCTK GM2A GPD1 GPI GSK3A GUSB HDAC4 HIF1A HK1 HK2 HK3 IDNK IGF1 JMJD8 LDHA LRP5 MANBA MGAM MLXIPL MYC NAGA NUPR1 OGDH OGT PFKFB2 PFKL PFKM PFKP PGAM1 PGD PGK1 PGM1 PKLR PPARA PPP1R3B PPP1R3D PRKAG2 PSEN1 PYGB PYGL RBKS SCARB2 SLC25A12 SLC2A6 SLC4A4 SORD STAT3 STBD1 TPI1 TREX1 XYLB

Column: DataSheet_7.xlsx-26-Unnamed_1
Caption: Click here for additional data file
Genes (15): A2M ASS1 CD163 F8 HP IL1A IL1B IL6R LBP PTGS2 SERPINF2 TFRC TNF TNFRSF11A TRPV1

Column: DataSheet_7.xlsx-27-Unnamed_1
Caption: Click here for additional data file
Genes (52): ABCD1 AK4 BID C2orf69 COX4I1 COX5A COX5B COX6A1 COX7A1 COX7A2 COX7A2L COXFA4 CYC1 DNAJC30 MLXIPL MT-CO2 MT-ND3 MYC NDUFA1 NDUFA2 NDUFA3 NDUFA7 NDUFA8 NDUFA9 NDUFAF1 NDUFB1 NDUFB10 NDUFB5 NDUFB6 NDUFB7 NDUFB9 NDUFC1 NDUFC2 NDUFS2 NDUFS5 NDUFS6 NDUFS8 NDUFV1 NIPSNAP2 NUPR1 PDE12 PINK1 PPIF SDHA SDHC SDHD SHMT2 TNF UQCRB UQCRC1 UQCRFS1 UQCRH

Column: DataSheet_7.xlsx-28-Unnamed_1
Caption: Click here for additional data file
Genes (80): ABCD1 ACO1 ACO2 AK4 ARL2 BID BLOC1S1 C2orf69 COX4I1 COX5A COX5B COX6A1 COX7A1 COX7A2 COX7A2L COXFA4 CYC1 DLST DNAJC30 GPD1 HIF1A IDH1 IDH2 IDH3A IDH3B IL10RB LYRM7 MDH1 MDH2 MLXIPL MT-CO2 MT-ND3 MYBBP1A MYC NDUFA1 NDUFA2 NDUFA3 NDUFA7 NDUFA8 NDUFA9 NDUFAF1 NDUFB1 NDUFB10 NDUFB5 NDUFB6 NDUFB7 NDUFB9 NDUFC1 NDUFC2 NDUFS2 NDUFS5 NDUFS6 NDUFS8 NDUFV1 NIPSNAP2 NOP53 NUPR1 OGDH OXA1L PDE12 PINK1 PLEC POLG2 PPIF PRELID1 SDHA SDHB SDHC SDHD SHMT2 SLC25A12 SLC25A13 SUCLA2 SUCLG1 TNF TREX1 UQCRB UQCRC1 UQCRFS1 UQCRH

Column: DataSheet_7.xlsx-29-Unnamed_1
Caption: Click here for additional data file
Genes (22): ACE ATP2B4 DMD GAPDH GOLGA7 HMBS MAP6D1 NCOA7 PRDX3 RAB3D S100A8 S100A9 SNTA1 TXN ZDHHC14 ZDHHC17 ZDHHC18 ZDHHC2 ZDHHC20 ZDHHC21 ZDHHC3 ZDHHC7

Column: DataSheet_7.xlsx-30-Unnamed_1
Caption: Click here for additional data file
Genes (92): BUD23 BYSL DDX10 DDX11 DDX27 DDX52 DDX54 DIS3L EMG1 EXOSC1 EXOSC2 EXOSC4 EXOSC8 EXOSC9 FBL FBLL1 FRG1 GAR1 GEMIN4 GTF3C1 GTF3C3 GTPBP4 IMP3 KAT2B KRI1 LSM6 LYAR MDN1 METTL16 METTL18 MRTO4 MTOR NHP2 NIFK NOL8 NOP10 NOP2 NOP53 NSUN3 NUCLEOLIN PDCD11 PIH1D1 PIN4 POLR1B POP7 PPAN RBFA RCL1 RNASEL RPL10A RPL11 RPL14 RPL26 RPL27 RPL35 RPL35A RPL5 RPL7 RPL7A RPP38 RPS14 RPS15 RPS16 RPS17 RPS19 RPS21 RPS24 RPS25 RPS27 RPS28 RPS7 RPS8 RPUSD4 RRP12 RSL1D1 SHQ1 SIRT7 SMARCA4 SMARCB1 SNU13 SUV39H1 TAF1B TBL3 TCOF1 TRMT112 USP36 UTP14A UTP3 UTP6 WBP11 WDR46 XRN1

Column: DataSheet_7.xlsx-31-Unnamed_1
Caption: Click here for additional data file
Genes (20): ALDH2 ALDH3B1 CYP27A1 GK GK5 IMPA1 IMPA2 INPP1 INPP5B INPP5K NUDT3 OCRL PTEN SCARB1 SCARF1 SNX17 SORD SULT1A1 SYNJ2 TPI1

Column: DataSheet_7.xlsx-32-Unnamed_1
Caption: Click here for additional data file
Genes (23): COXFA4 MT-ND3 NDUFA1 NDUFA2 NDUFA3 NDUFA7 NDUFA8 NDUFA9 NDUFAF1 NDUFB1 NDUFB10 NDUFB5 NDUFB6 NDUFB7 NDUFB9 NDUFC1 NDUFC2 NDUFS2 NDUFS5 NDUFS6 NDUFS8 NDUFV1 PINK1

Column: DataSheet_7.xlsx-33-Unnamed_1
Caption: Click here for additional data file
Genes (45): ACTN4 ADGRG3 ADIPOR1 APP BCL3 CCL19 CD14 CD27 CD86 EDA EDN1 EZR IL12B IL18R1 IL1B ILK IRAK1 LAPTM5 LGALS9 LITAF NFAT5 NFKBIA NLRP12 NLRP3 NOD1 NOD2 NOL3 PDCD4 PHB1 PHB2 PPM1B PTP4A3 PTPN22 RC3H2 RPS3 SASH1 SPHK1 TLR2 TLR4 TLR7 TLR9 TMSB4X TNF TNFSF14 TREM2

Column: DataSheet_7.xlsx-34-Unnamed_1
Caption: Click here for additional data file
Genes (17): ANXA1 ARID5A CCL19 CCR2 HLX IL12B IL12RB1 IL18R1 IL1B IL1R1 IL27 IL27RA IL4R JAK3 PLA2G4A SLC11A1 TBX21

Column: DataSheet_7.xlsx-35-Unnamed_1
Caption: Click here for additional data file
Genes (23): ALDH2 ALDH3B1 CYP27A1 FAH GK GK5 IMPA1 IMPA2 INPP1 INPP5B INPP5K MAOA NUDT3 OCRL PDXP PTEN SCARB1 SCARF1 SNX17 SORD SULT1A1 SYNJ2 TPI1

Column: DataSheet_7.xlsx-36-Unnamed_1
Caption: Click here for additional data file
Genes (29): BCL2L11 BID CAV1 EIF5A FIS1 GSDME IL20RA MYC NACC2 NCK1 NCK2 NHERF1 NUPR1 PLAGL2 RACK1 RAD9A RPL26 RPS3 RPS7 S100A8 S100A9 SEPTIN4 SERINC3 SFPQ SIAH1 SIRT1 SKIL SOD1 UBB

Column: DataSheet_7.xlsx-37-Unnamed_1
Caption: Click here for additional data file
Genes (19): BCL10 CARD9 CLEC4A CLEC4D CLEC4E CLEC6A CLEC7A COTL1 CX3CR1 ELANE GAPDH JAGN1 LTF PLCG2 S100A12 S100A8 S100A9 USP15 ZBP1

Column: DataSheet_7.xlsx-38-Unnamed_1
Caption: Click here for additional data file
Genes (50): ADAM10 ADAM8 ADTRP AIF1 ANO6 APP C1QBP C3AR1 C5AR1 CCL3 CCL4 CCL5 CCR1 CCR2 CCR6 CCR7 CD47 CREB3 CSF1 CSF1R CX3CR1 CXCL10 CXCL13 DOCK8 ECM1 GAS6 HMGB1 IL27RA ITGA4 LGALS3 LGALS9 LGMN LYN MAPK1 MIA3 MOSPD2 PADI2 PDGFD PLA2G7 PLCB1 PYCARD RIPOR2 S100A7 SERPINE1 SLAMF8 SPN STK10 THBS1 TNF TNFSF14

Column: DataSheet_7.xlsx-39-Unnamed_1
Caption: Click here for additional data file
Genes (23): BSG CADM1 CDH1 CDH10 CDH26 CDH3 CEACAM1 CELSR2 CLSTN1 EMB FAT1 ITGB1 NPTN OBSL1 PCDH19 PCDH8 PCDHB15 PECAM1 PIK3CB PKD1 PLXNB2 PTPRG PTPRR

Column: DataSheet_7.xlsx-40-Unnamed_1
Caption: Click here for additional data file
Genes (20): ARG2 BMP4 CASP3 CBLB CD274 CD86 DLG5 IDO1 IL10 LGALS9 NDFIP1 PDCD1LG2 PELI1 PRKAR1A PTPN6 SDC4 SPN TNFRSF21 TWSG1 VSIG4

Column: DataSheet_7.xlsx-41-Unnamed_1
Caption: Click here for additional data file
Genes (104): ADA APPL2 BCL10 BCL2 BLNK BTK C3AR1 C5AR1 C5AR2 CACNB3 CARD11 CBLB CCR7 CD19 CD22 CD24 CD300A CD38 CD40 CD47 CD79A CD81 CD8A CEACAM1 CLEC4D CLEC4E CLEC6A CLEC7A CR2 CREBBP CSK DGKZ DUSP22 DUSP3 EIF2B1 EIF2B2 EZR FCER1G FCGR3A FCHO1 FGR FYB1 FYN GPS2 HCK HRAS IKBKB INPP5D ITK KCNN4 KIT KLHL6 LAPTM5 LAT2 LAX1 LCP2 LGALS3 LIMK1 LPXN LYN MALT1 MAP2K4 MAP3K1 MAPK1 MAPK8 MEF2C MS4A1 MYO1G NCKAP1L NFAM1 NFATC2 NFKBID NFKBIZ PAK1 PDE4B PDE4D PIK3CD PLA2G6 PLCG2 PLCL2 PRAM1 PRKCB PRKCD PRKCE PRKCH PRKD2 PSEN1 PTPN22 PTPN6 PTPRC PVRIG RABGEF1 RC3H2 RPS3 SH2B2 SLC39A10 SPG21 STAP1 THEMIS2 TNFRSF21 TYROBP UBE2N VAV1 VAV3

Column: DataSheet_7.xlsx-42-Unnamed_1
Caption: Click here for additional data file
Genes (15): ACVRL1 ADAM15 ARHGAP6 BCL6 DLC1 DUSP22 JAG1 MAP4K4 MMP14 NF1 PTEN RASA1 RCC2 SERPINE1 THBS1

Column: DataSheet_7.xlsx-43-Unnamed_1
Caption: Click here for additional data file
Genes (107): ADA AHR AIF1 ANXA1 ARG2 ATAD5 ATM BCL2 BCL6 BMP4 BST1 BTK CARD11 CASP3 CBLB CCDC88B CCL19 CCL5 CCL8 CCR2 CD209 CD22 CD24 CD274 CD300A CD38 CD3E CD40 CD55 CD81 CD86 CDKN1A CLCF1 CSF1 CSF1R CSF2RB DLG5 EBI3 EFNB1 FCGR3A GPAM GPR183 GSTP1 HES1 HHEX HLA-DMB HMGB1 IDO1 IGF1 IL10 IL12B IL12RB1 IL15 IL1A IL1B IL27 IL27RA IL6ST IL7 INPP5D IRS2 JAK2 JAK3 LGALS3 LGALS9 LYN MAPK1 MAPK8IP1 MEF2C MYD88 NCK1 NCK2 NCKAP1L NDFIP1 NFATC2 OCSTAMP PDCD1LG2 PELI1 PKN1 PNP PRKAR1A PTPN22 PTPN6 PTPRC PYCARD RAC2 RASAL3 RPS3 SASH3 SDC4 SLC39A10 SLC7A1 SOS2 SPN TFRC TGFBR2 TICAM1 TLR4 TLR9 TNFRSF1B TNFRSF21 TNFSF8 TNFSF9 TWSG1 TYROBP VAV3 VSIG4

Column: DataSheet_7.xlsx-44-Unnamed_1
Caption: Click here for additional data file
Genes (110): ADCY8 ADCYAP1R1 ADRA1B ATP2B4 BAK1 BCL2 BDKRB1 C3AR1 C5AR1 C5AR2 CACNA2D1 CACNB2 CACNB3 CAMK2D CAPN3 CAV1 CAV2 CCL19 CCL3 CCR1 CCR2 CCR5 CCR6 CCR7 CCRL2 CD19 CD24 CD36 CD38 CD52 CD55 CLIC2 CLN3 CX3CR1 CXCL10 CXCL13 CXCR1 CXCR2 CXCR4 CYSLTR1 DLG4 DMD EDN1 ERO1A F2R F2RL2 FIS1 FKBP1A FYN GIPR GNA15 GPR18 GPR35 GPR4 GPR55 GPR65 HMGB1 ITPR1 ITPR2 ITPR3 JAK2 JAK3 LETM1 LPAR1 LPAR2 LRP6 LYN MCOLN1 MS4A1 NMB NOL3 NPTN P2RX1 P2RX3 P2RX4 P2RY1 P2RY10 P2RY8 PDE4D PIK3CG PKD1 PLA2G6 PLCG2 PRKACA PRKCE PROK2 PTGER4 PTGIR PTPN6 PTPRC RASA3 RIC3 RYR1 S1PR1 S1PR4 SELENON SLC24A2 SLC8A1 SMAD3 SRI TBXA2R TPCN1 TPCN2 TRPC1 TRPC6 TRPM2 TRPV1 TRPV2 TSPOAP1 UBASH3B

Column: DataSheet_7.xlsx-45-Unnamed_1
Caption: Click here for additional data file
Genes (17): BMP4 COL7A1 DUSP5 EXT1 GATA6 ITGA4 ITGA5 ITGA7 ITGB5 LAMC1 LDB1 MED12 MMP14 PAF1 SMAD2 SMAD3 ZFP36L1

Column: DataSheet_7.xlsx-46-Unnamed_1
Caption: Click here for additional data file
Genes (162): A2M ACOD1 ADA ADAR ADTRP AHR ANXA1 ARG2 ARRB2 ATM AXL BCL6 BCR BMP4 BPI BTK C1QC C5AR2 CASP3 CBFB CBLB CCL3 CCR2 CD22 CD274 CD300A CD47 CD55 CD59 CD68 CD86 CD96 CDK6 CEACAM1 CNOT7 CR2 CUEDC2 CUL4A CX3CR1 DDT DGKZ DHX58 DLG5 DUSP10 DUSP22 DUSP3 EMILIN1 EZR FBXO7 FGL2 FGR FYN GPAM GPR137B GPR18 GPR55 GPR68 GPS2 GRN HCK HFE HLX HMGB1 HMOX1 HSPA9 ID2 IDO1 IL10 IL12B IL27RA IL4R INPP5D IRAK3 ISG15 JAK3 LAPTM5 LAX1 LDLR LGALS3 LGALS9 LOXL3 LPXN LTF LYAR LYN MAFB MAPK14 MERTK METTL3 MIA3 MILR1 MYC NCKAP1L NDFIP1 NF1 NLRX1 NOD2 NR1D1 NR1H2 NR1H3 NRARP PADI2 PAG1 PARP14 PARP3 PDCD1LG2 PELI1 PGLYRP1 PGLYRP2 PKN1 PLCB1 PLCL2 PLK2 PPARG PRDX2 PRKAR1A PSMA1 PTGER4 PTPN22 PTPN6 PTPRC PVRIG RABGEF1 RARA RC3H2 RHBDF2 RIN3 RIPOR2 RPS19 RUNX3 SAMHD1 SDC4 SLAMF8 SOCS1 SOCS6 SPN STAP1 STAT6 SYT11 TARM1 TBC1D10C TBX21 TGFB1 THBS1 THOC1 TIPE2 TLR4 TNF TNFRSF21 TREM2 TREX1 TRIB1 TRIM21 TSPAN32 TTLL12 TWSG1 TYROBP UBASH3B USP15 USP18 VSIG4 ZBTB46

Column: DataSheet_7.xlsx-47-Unnamed_1
Caption: Click here for additional data file
Genes (42): ADAM10 AIF1 ANO6 C1QBP C3AR1 C5AR1 CCL19 CCL3 CCL4 CCL5 CCR1 CCR2 CCR6 CCR7 CREB3 CSF1 CSF1R CX3CR1 CXCL10 CXCL13 DAPK2 EDN1 GAS6 HMGB1 IL6R LBP LGALS9 LGMN MAPK1 MCU MOSPD2 NCKAP1L PLA2G7 RAC1 RAC2 RIPOR2 S100A7 SERPINE1 THBS1 TNFSF14 VEGFB ZNF580

Column: DataSheet_7.xlsx-48-Unnamed_1
Caption: Click here for additional data file
Genes (185): ADA ADCY7 ADGRE1 AHR ALCAM ANXA1 ARG2 ARID5A ATAD5 BACH2 BCL10 BCL3 BCL6 BTK C1QA C1QB C1QBP C1QC C1R C2 C8G CADM1 CARD9 CCL19 CCR2 CCR6 CD19 CD1A CD1E CD209 CD244 CD27 CD274 CD40 CD48 CD55 CD79A CD81 CD86 CD8A CEACAM1 CFI CLCF1 CLEC10A CLEC4A CLEC4D CLEC6A CLEC7A CLU CR2 CSF2RB CSK CTSC CTSH CX3CR1 CXCL13 DBNL DCLRE1C DUSP10 DUSP22 EBI3 ENTPD7 FBXO38 FCER1G FCER2 FCGR3A FUT7 FYN GAPT GPR183 HFE HLA-DMA HLA-DMB HLX HMCES HMGB1 HPRT1 HRAS ICAM1 IL10 IL12B IL12RB1 IL18R1 IL1B IL1R1 IL21R IL27 IL27RA IL4R IL6R IL6ST INPP5D IRF4 ITK JAG1 JAK2 JAK3 JAM3 JCHAIN KLHL6 KMT5C LAMP3 LAT2 LAX1 LEF1 LIG4 LOXL3 LYN MALT1 MCOLN1 MEF2C MLH1 MSH6 MTOR MYD88 MYO1G NCKAP1L NDFIP1 NFKB2 NFKBID NFKBIZ NLRP3 NOD2 ORAI1 PAG1 PARP3 PAXIP1 PDCD1LG2 PHB1 PIK3CD PIK3CG PKN1 PLA2G4A PRDM1 PRF1 PRKCB PRKCD PRKD2 PTPN6 PTPRC PYCARD RAB27A RAP1GAP RAP1GAP2 RAPGEF3 RC3H2 RELB RIF1 RNF168 RSAD2 SASH3 SEMA4A SIGLEC10 SIRT1 SIT1 SLAMF6 SLAMF7 SLC11A1 SPN STAT3 STAT6 TAP1 TARM1 TBX21 TCIRG1 TFE3 TFRC TGFB1 THOC1 TLR4 TLR8 TNF TNFRSF11A TNFRSF1B TNFRSF21 TNFSF13 TP53BP1 TRAF2 TRAF3IP2 TREM1 TREM2 TREX1 UNC13D UNG ZBTB1

Column: DataSheet_7.xlsx-49-Unnamed_1
Caption: Click here for additional data file
Genes (33): ADA BCL10 CARD11 CBLB CCR7 CD19 CD22 CD300A CD81 CEACAM1 DGKZ DUSP22 DUSP3 EZR GPS2 KCNN4 LAPTM5 LGALS3 LPXN LYN MALT1 NFAM1 PLCL2 PRKCB PRKCH PRKD2 PTPN22 PTPN6 PTPRC PVRIG RPS3 SLC39A10 STAP1

Column: DataSheet_7.xlsx-50-Unnamed_1
Caption: Click here for additional data file
Genes (49): ADA AHR ATAD5 ATM BCL2 BCL6 BST1 BTK CARD11 CASP3 CD180 CD19 CD22 CD300A CD38 CD40 CD79A CD81 CDKN1A CLCF1 CR2 CTPS1 GAPT GPR183 IL10 IL7 INPP5D IRS2 LEF1 LYN MEF2C MS4A1 NCKAP1L NFATC2 PELI1 PKN1 PLCL2 PRKCD PTPRC RASGRP1 SASH3 SLC39A10 TFRC TICAM1 TLR4 TLR9 TNFRSF21 TYROBP VAV3

Column: DataSheet_7.xlsx-51-Unnamed_1
Caption: Click here for additional data file
Genes (26): APPL2 BTK CD47 CLEC4D CLEC4E FCER1G FCGR3A FGR FYN HCK IKBKB KIT LIMK1 LYN MAP2K4 MAP3K1 MAPK8 MYO1G PAK1 PLA2G6 PLCG2 PRKCD PRKCE PTPRC VAV1 VAV3

Column: DataSheet_7.xlsx-52-Unnamed_1
Caption: Click here for additional data file
Genes (26): ADA ATAD5 BCL2 BCL6 BST1 CARD11 CD38 CD40 CD81 CDKN1A CLCF1 GPR183 IL7 IRS2 MEF2C NCKAP1L NFATC2 PELI1 PTPRC SASH3 SLC39A10 TFRC TICAM1 TLR4 TLR9 VAV3

Column: DataSheet_7.xlsx-53-Unnamed_1
Caption: Click here for additional data file
Genes (21): ADCYAP1R1 ARF4 ARHGAP6 ARL1 C5AR1 CCL5 CD86 GNA15 GPR55 HRAS ITK KIT LPAR1 LPAR2 PDGFRB PHB1 PHB2 PLCB2 PTAFR S1PR4 SELE

Column: DataSheet_7.xlsx-54-Unnamed_1
Caption: Click here for additional data file
Genes (361): A2M ACOD1 ADA ADAM10 ADAM8 ADORA2B AIF1 AMBRA1 ANKRD17 ANO6 ANXA1 AP1G1 AP3D1 APP APPL2 ARID5A ATAD5 AXL BCL10 BCL2 BCL6 BDKRB1 BLNK BST1 BTK C1QA C1QB C1QBP C1QC C1R C2 C3AR1 C5AR1 C5AR2 C8G CACNB3 CADM1 CARD11 CARD9 CASP6 CAV1 CBFB CBLB CCDC88B CCL19 CCL24 CCL3 CCL4 CCL5 CCL8 CCR1 CCR2 CCR6 CCR7 CD19 CD1A CD1E CD209 CD22 CD24 CD244 CD27 CD274 CD300A CD36 CD38 CD3E CD40 CD47 CD55 CD59 CD79A CD81 CD83 CD86 CD8A CD99 CDKN1A CEACAM1 CFB CFD CFI CFP CLCF1 CLEC4D CLEC6A CLEC7A CLU CR2 CREB1 CREB3 CREBBP CSF1 CSF1R CSK CTSC CX3CR1 CXCL10 CXCL13 DAPK2 DCSTAMP DDX1 DGKZ DHX36 DHX58 DHX9 DOCK8 DUSP10 DUSP22 DUSP3 EBI3 EDN1 EFNB1 EFNB2 EIF2B1 EIF2B2 ELANE EREG EVI2B EZR FBXO38 FCER1G FCER2 FCGR3A FCHO1 FES FGR FLOT2 FOS FOXO3 FUT7 FYB1 FYN GAB2 GAS6 GBP5 GPAM GPI GPR183 GPR31 GPR68 GPS2 HAX1 HCK HCLS1 HES1 HK1 HLA-DMA HLA-DMB HLX HMCES HMGB1 HMGB2 HMOX1 HRAS HSPH1 ICAM1 ID2 IDO1 IGF1 IKBKB IKBKE IL10 IL12B IL12RB1 IL15 IL15RA IL18R1 IL1A IL1B IL1R1 IL27RA IL4R IL6R IL6ST IL7 INPP5D IRAK3 IRF3 IRS2 ITGA4 ITK JAK2 JAK3 JAM3 KCNN4 KIT KLF10 KLHL6 KMT5C LACC1 LAMP1 LAPTM5 LAT2 LAX1 LBP LCP2 LEF1 LGALS1 LGALS3 LGALS9 LGMN LIF LIMK1 LPXN LRRK2 LYN MALT1 MAP3K8 MAPK1 MCU MEF2C MIA3 MLH1 MMP14 MOSPD2 MS4A1 MYB MYD88 MYO18A MYO1G NCK1 NCK2 NCKAP1L NFAM1 NFATC2 NFKBID NFKBIZ NKAP NLRC4 NLRP3 NOD1 NOD2 NONO NOTCH2 OCSTAMP P2RX4 PAK1 PARP9 PAXIP1 PDCD1LG2 PDE4B PDE4D PDGFD PELI1 PF4 PHB1 PHB2 PIK3CB PIK3CD PIK3R6 PLA2G4A PLA2G6 PLA2G7 PLCG2 PLCL2 PLPP6 PNP PPARGC1B PRAM1 PRKCA PRKCB PRKCD PRKCE PRKCH PRKD2 PSEN1 PSPC1 PTAFR PTPN22 PTPN6 PTPRC PVRIG PYCARD RABGEF1 RAC1 RAC2 RARA RASAL3 RASGRP1 RBP4 RC3H2 RGCC RHOH RIF1 RIGI RIPK1 RIPOR2 ROR2 RPS19 RPS3 RSAD2 RUNX3 S100A7 SASH3 SCIMP SELP SEMA7A SERPINE1 SFPQ SH2B2 SIRPA SIRPB1 SIRT1 SLAMF6 SLC11A1 SLC39A10 SLC7A1 SLC9B2 SOCS1 SOX13 SOX4 SPG21 SPHK2 SPN STAP1 STAT6 TBK1 TBX21 TFRC TGFB1 TGFBR2 THBS1 THEMIS2 TICAM1 TLR4 TLR8 TLR9 TNF TNFRSF21 TNFSF13 TNFSF14 TNFSF9 TNIP2 TOX TP53BP1 TRAF2 TREM2 TREX1 TRIB1 TRIM56 TYROBP UBE2N UNC13D VAMP8 VAV1 VAV3 VEGFB VNN1 VSIG4 XBP1 XG XRCC5 XRCC6 ZBP1 ZBTB1 ZBTB46 ZFP36L1 ZMIZ1 ZNF580 ZNFX1

Column: DataSheet_7.xlsx-55-Unnamed_1
Caption: Click here for additional data file
Genes (27): ADCYAP1R1 BAK1 BCL2 BDKRB1 CAMK2D CAPN3 CAV1 CD19 CLIC2 CXCL10 DMD F2R FKBP1A FYN LYN P2RX1 P2RX3 P2RX4 PDE4D PRKACA PRKCE PTPN6 SELENON SLC8A1 SRI TRPC1 UBASH3B

Column: DataSheet_7.xlsx-56-Unnamed_1
Caption: Click here for additional data file
Genes (19): ACTN4 ACVRL1 ADAM15 AP1AR ARHGAP6 BCL6 DLC1 DUSP22 FZD7 JAG1 MAP4K4 MMP14 NF1 PTEN PTPRO RASA1 RCC2 SERPINE1 THBS1

Column: DataSheet_7.xlsx-57-Unnamed_1
Caption: Click here for additional data file
Genes (19): ADCYAP1R1 ARHGAP6 C5AR1 CD86 GNA15 GPR55 HRAS ITK KIT LPAR1 LPAR2 PDGFRB PHB1 PHB2 PLCB2 PTAFR RASGRP1 S1PR4 SELE

Column: DataSheet_7.xlsx-58-Unnamed_1
Caption: Click here for additional data file
Genes (47): ADAM10 ADAM8 ADTRP AIF1 APP CCL16 CCL19 CCL24 CCL3 CCL4 CCL5 CCL8 CCR2 CCR6 CCR7 CD99 CXCL10 CXCL13 CXCL16 DOCK8 ECM1 EXT1 F11R FUT7 GAS6 GPR183 HSD3B7 ICAM1 IL27RA ITGA4 ITGB7 MIA3 MYO1G PADI2 PIK3CD PIK3CG PLEC PYCARD RIPOR2 S100A7 S1PR1 SLC12A2 SPN STK10 TBX21 TNFSF14 XG

Column: DataSheet_7.xlsx-59-Unnamed_1
Caption: Click here for additional data file
Genes (176): ACOD1 ADA ANKRD17 APPL2 ARRB2 BCL10 BCL2 BIRC3 BLNK BTK C1QBP C3AR1 C5AR1 C5AR2 CACNB3 CARD11 CAV1 CBLB CCR7 CD14 CD19 CD22 CD24 CD300A CD36 CD38 CD40 CD47 CD79A CD81 CD8A CEACAM1 CLEC4D CLEC4E CLEC6A CLEC7A CR2 CREBBP CSK CTSH DGKZ DHX58 DUSP22 DUSP3 EIF2B1 EIF2B2 ERBIN EZR FCER1G FCGR3A FCHO1 FGR FLOT2 FYB1 FYN GPATCH3 GPR108 GPS2 GRAMD4 HCK HMGB1 HRAS HSPA1A IFIH1 IKBKB INPP5D IRAK1 IRAK2 IRAK3 IRF3 IRF4 ITK KCNN4 KIT KLHL6 LACC1 LAPTM5 LAT2 LAX1 LBP LCP2 LGALS3 LGALS9 LIMK1 LPXN LTF LYN MALT1 MAP2K4 MAP2K6 MAP3K1 MAPK1 MAPK8 MAPKAPK3 MEF2C MS4A1 MYD88 MYO1G NCKAP1L NFAM1 NFATC2 NFKBIA NFKBID NFKBIZ NINJ1 NLRX1 NOD1 NOD2 NOP53 NR1D1 NR1H3 OTUD4 OTULIN PAK1 PDE4B PDE4D PELI1 PHB1 PHB2 PIK3AP1 PIK3CD PLA2G6 PLCG2 PLCL2 PRAM1 PRKCB PRKCD PRKCE PRKCH PRKD2 PSEN1 PTPN22 PTPN6 PTPRC PUM1 PVRIG RAB11FIP2 RAB7B RABGEF1 RC3H2 RIGI RPS3 RSAD2 RTN4 SARM1 SCIMP SEC14L1 SH2B2 SLC15A3 SLC39A10 SLC46A2 SPG21 STAP1 THEMIS2 TICAM1 TIFA TLR2 TLR4 TLR5 TLR7 TLR8 TLR9 TNF TNFRSF21 TNIP2 TNIP3 TREM2 TRIM25 TYROBP UBE2N UBQLN1 USP15 VAV1 VAV3 WDFY1 XIAP

Column: DataSheet_7.xlsx-60-Unnamed_1
Caption: Click here for additional data file
Genes (68): ADAM10 ADAM8 AIF1 ANO6 APP BDKRB1 C1QBP C3AR1 C5AR1 CCL19 CCL24 CCL3 CCL4 CCL5 CCL8 CCR1 CCR2 CCR6 CCR7 CD47 CD99 CREB3 CSF1 CSF1R CX3CR1 CXCL10 CXCL13 DAPK2 DOCK8 EDN1 FUT7 GAS6 HMGB1 ICAM1 IL1A IL1R1 IL6R ITGA4 JAM3 LBP LGALS3 LGALS9 LGMN MAPK1 MCU MIA3 MMP14 MOSPD2 NCKAP1L P2RX4 PDGFD PLA2G7 PTAFR PYCARD RAC1 RAC2 RIPOR2 S100A7 SELP SERPINE1 SPN THBS1 TNF TNFSF14 TREM2 VEGFB XG ZNF580

Column: DataSheet_7.xlsx-61-Unnamed_1
Caption: Click here for additional data file
Genes (42): ACVRL1 ADAM15 ARHGAP6 BCL2 BCL6 BST1 CCR7 CD36 CD3E CDK6 CIB1 CSF1 DDR1 DLC1 DUSP22 DUSP3 JAG1 KDR LDB1 MACF1 MAP4K4 MMP14 NF1 NRP1 PEAK1 PIK3CB PLAU PTEN RAC1 RASA1 RCC2 ROCK2 RRAS S100A10 SDC4 SERPINE1 SLK SMAD3 TEK THBS1 UTRN VCL

Column: DataSheet_7.xlsx-62-Unnamed_1
Caption: Click here for additional data file
Genes (19): C1QC CCL3 CDK6 CEACAM1 CUL4A GPR137B GPR55 GPR68 INPP5D LTF LYN MAFB MYC NF1 RARA TLR4 TRIB1 UBASH3B ZBTB46

Column: DataSheet_7.xlsx-63-Unnamed_1
Caption: Click here for additional data file
Genes (54): ADAM10 AIF1 ANO6 BST1 C1QBP C3AR1 C5AR1 C5AR2 CCL19 CCL3 CCL4 CCL5 CCR1 CCR2 CCR6 CCR7 CREB3 CSF1 CSF1R CX3CR1 CXCL10 CXCL13 DAPK2 DDT EDN1 GAS6 GPR18 HMGB1 IL6R JAM3 LBP LGALS9 LGMN LYN MAPK1 MCU MOSPD2 MPP1 NCKAP1L NOD2 PADI2 PLA2G7 RAC1 RAC2 RIN3 RIPOR2 S100A7 SERPINE1 SLAMF8 STAP1 THBS1 TNFSF14 VEGFB ZNF580

Column: DataSheet_7.xlsx-64-Unnamed_1
Caption: Click here for additional data file
Genes (19): APPL2 CD47 CLEC4D CLEC4E FCER1G FCGR3A FGR FYN HCK LIMK1 LYN MYO1G PAK1 PLA2G6 PRKCD PRKCE PTPRC VAV1 VAV3

Column: DataSheet_7.xlsx-65-Unnamed_1
Caption: Click here for additional data file
Genes (334): ADA ADAM8 ADGRG3 AHR AIF1 AMBRA1 ANXA1 AP1G1 AP3D1 ARG2 ATAD5 ATM AXL AZI2 BAK1 BCL10 BCL2 BCL3 BCL6 BLNK BMP4 BST1 BTK CADM1 CARD11 CASP3 CAV1 CBFB CBLB CCDC88B CCL19 CCL5 CCND3 CCR2 CCR6 CCR7 CD151 CD180 CD19 CD209 CD22 CD24 CD244 CD27 CD274 CD300A CD38 CD3E CD3G CD40 CD44 CD47 CD48 CD55 CD79A CD81 CD83 CD86 CD8A CDH26 CDK6 CDKN1A CEACAM1 CEBPG CLCF1 CLEC4A CLEC4D CLEC4E CLEC7A CLPTM1 CMTM7 CR2 CSK CTPS1 CXADR DCAF1 DCLRE1C DDOST DLG5 DOCK10 DOCK11 DOCK8 DUSP10 DUSP22 DUSP3 EBI3 EFNB1 EFNB2 ELF4 ENTPD7 EZH2 FANCA FANCD2 FBXO7 FCER1G FCGR3A FCHO1 FCRL1 FGL2 FGR FKBP1A FLOT2 FLT3 FNIP1 FOXO3 FUT7 FYN FZD7 FZD8 GAPT GAS6 GON4L GPAM GPHRA GPR18 GPR183 GPS2 GSN HDAC4 HDAC5 HELLS HES1 HFE HHEX HLA-DMA HLA-DMB HLX HMCES HMGB1 HPRT1 HSH2D HSPH1 ICAM1 ID2 IDO1 IGBP1 IGF1 IKZF1 IL10 IL12B IL12RB1 IL15 IL15RA IL18R1 IL1A IL1B IL21R IL27 IL27RA IL2RB IL4R IL6R IL6ST IL7 IMPDH2 INPP5D IRF2BP2 IRF4 IRF8 IRS2 ITGA4 ITGB1 ITK JAK2 JAK3 JAML KDELR1 KIF13B KIT KLF6 KMT5C LAMP1 LAPTM5 LAT2 LAX1 LCP1 LEF1 LFNG LGALS1 LGALS3 LGALS9 LIG4 LOXL3 LRRC8A LYL1 LYN MAFB MALT1 MAP3K8 MAPK8IP1 MEF2C MERTK METTL3 MFNG MLH1 MMP14 MS4A1 MSH6 MTOR MYB MYD88 NCAPH2 NCK1 NCK2 NCKAP1L NCSTN NDFIP1 NFAM1 NFATC2 NFIL3 NFKBID NFKBIZ NKAP NLRP3 NOD2 NOTCH2 NRARP PAG1 PARP3 PAXIP1 PDCD1LG2 PELI1 PGLYRP1 PGLYRP2 PHB1 PHB2 PIK3CD PIK3CG PIK3R6 PKN1 PLCG2 PLCL2 PNP PPP3CA PRDM1 PRDX2 PRELID1 PREX1 PRF1 PRKAR1A PRKCB PRKCD PSEN1 PTGER4 PTPN22 PTPN6 PTPRC PYCARD RAB27A RAC2 RARA RASAL3 RASGRP1 RBPJ RC3H2 RELB RHOH RIF1 RIPOR2 RNF168 RPS3 RSAD2 RUNX2 RUNX3 SASH3 SDC4 SEMA4A SIRPA SIRPB1 SIT1 SKAP2 SLAMF6 SLAMF7 SLAMF8 SLC11A1 SLC25A5 SLC39A10 SLC46A2 SLC7A1 SMAD3 SOCS1 SOCS6 SOD1 SOS2 SOX13 SOX4 SPN STAT3 STAT6 TARM1 TBC1D10C TBK1 TBX21 TCF7 TCIRG1 TFRC TGFB1 TGFBR2 THEMIS2 THOC1 TICAM1 TIPE2 TLR4 TLR9 TNFRSF1B TNFRSF21 TNFSF13 TNFSF14 TNFSF8 TNFSF9 TNIP2 TOX TP53BP1 TPD52 TRAF3IP2 TREML2 TREX1 TWSG1 TYROBP ULBP3 UNC13D UNG VAV1 VAV3 VNN1 VSIG4 WDFY4 XBP1 XRCC6 ZBTB1 ZEB1 ZFP36L1 ZFP36L2 ZMIZ1
